Paper: PMC8390275
Source: Rummagene, which extracts columns of genes from supplementary tables. Genes are given as human symbols even where the study used another organism, and not in the table's order.

Column: 12944_2021_Article_1520.nxml--Gene_name
Caption: were selected based on the “two-hit theory”. Among these, seven genes (MTTP, PEMT, FASN, PGC**1**)  Allele and genotype distribution of 17 SNPs in NAFLD patients and Non-NALFD patientsPPARGSTAT2IL6FASNMTTPSIRT3mTORFasSLC27A5ApoETLR4CYP2E1PNPLA3PGC1βTCF7L2PEMTHIF3A
Genes (13): CYP2E1, FASN, HIF3A, IL6, MTTP, PEMT, PNPLA3, PPARG, SIRT3, SLC27A5, STAT2, TCF7L2, TLR4
